Paper: PMC7376882
Source: Rummagene, which extracts columns of genes from supplementary tables. Genes are given as human symbols even where the study used another organism, and not in the table's order.

Column: nihms-1500176.nxml--Target_name
Caption: UCP1PGClαFABP4CYC1ELOVL3CIDEAKCNK3
Genes (6): UCP1, KCNK3, ELOVL3, FABP4, CYC1, CIDEA
